Paper: PMC11522268
Gene lists read by software from the paper's tables and supplementary files (Rummagene). Names were converted to human gene symbols, whatever the organism studied; row order is not kept.

Column: 12672_2024_Article_1449.nxml-Table_1-CTAs
Genes (11): FAM133A, IGSF11, KIF2C, NUF2, PBK, PIWIL2, SPA17, SPAG4, SPAG9, TMEFF2, TTK
